Paper: PMC9398850
Source: Rummagene, which extracts columns of genes from supplementary tables. Genes are given as human symbols even where the study used another organism, and not in the table's order.

Column: CMMM2022-7904293.nxml--Gene
Caption: genes in bone marrow samples detected in 3 or more children are shown in **Table 1**  Gene mutation spectrum and types of mutant genesKRASNRASFLT3TP53PTPN11NSD2NOTCH1PAX5CREBBPIKZF1ASXL2ETV6KMT2DMYC
Genes (14): ASXL2, CREBBP, ETV6, FLT3, IKZF1, KMT2D, KRAS, MYC, NOTCH1, NRAS, NSD2, PAX5, PTPN11, TP53
